Paper: PMC11225483
Source: Rummagene, which extracts columns of genes from supplementary tables. Genes are given as human symbols even where the study used another organism, and not in the table's order.

Column: AFHS2304-0371.nxml-Table_1-Primer
Genes (5): BCL2, SRY, VEGFA, TP53, GAPDH
